Paper: PMC8495280
Gene lists read by software from the paper's tables and supplementary files (Rummagene). Names were converted to human gene symbols, whatever the organism studied; row order is not kept.

Column: CAM4-10-6610-s001.docx-1-Supplementary_Table_2_Gene_list_of_295-gene_panel
Caption: panel. 14 , 15 The gene list for each panel is listed in Table **S2 and S3**  Supplementary Material  Click here for additional data file
Genes (177): ABCB1 ACACA ACVRL1 ADGRA2 AHNAK AKT1 AMOT APCDD1 APEX1 ARHGAP29 ARNT ASXL2 ATR B2M BARD1 BCL10 BCL3 BLM BRAF BRCA2 BTK C1S CAMTA1 CARD11 CBLB CCND2 CD274 CD79A CDH11 CDK8 CHD1 CHEK2 CHUK CLP1 CNTNAP1 COPS2 CRTC1 CSNK1G3 CTCF CUL3 CYP1B1 DCC DHX9 DIS3 DNAJB1 DOT1L EBF1 EIF1AX ELF1 EP300 EPHA4 EPHB1 EPOR ERCC1 ESR1 ETV5 EXT1 FAM135B FANCD2 FANCE FAS FBXW7 FCGR1A FGF14 FGF6 FGFR2 FLNC FLT3 FOXA1 FRMPD4 G3BP2 GFRAL GMPS GNA13 GSTM5 H1-2 H3C4 HCN1 HLA-A HNRNPDL HOXD11 HSPD1 IFITM3 IGLL5 IKZF1 IL21R INPP4A IRS1 JAK3 KCNQ2 KEL KIT KRTAP5-5 LGALS8 LRP5 MAD1L1 MAP2K1 MAP2K4 MCL1 MED12 MEF2B MITF MPL MRE11 MSN MUTYH MYD88 MYH9 NCF2 NCSTN NFKBIA NOTCH1 NOTCH2 NR4A2 NSD2 NTM NTRK1 NUP93 OR2T4 PABPC1 PARP1 PARP2 PCDH18 PDE4DIP PDK1 PGR PIK3CA PKHD1 PLXNB2 PNRC1 POM121 PPP6C PRKCB PSMB1 PTEN PTPN11 PTPRS RAD50 RAD54L RBL1 RFC1 RINT1 RNF43 ROCK1 RSPO3 SBDS SDHD SERPINB4 SFPQ SH2B3 SI SLC22A3 SMAD3 SMC1B SOCS1 SOS1 SPRR3 SRSF2 STK11 SUCLG1 SYNCRIP TBX15 TCF7L2 TET2 TJP1 TMPRSS2 TP53 TRAF7 TSC2 TSHR TUSC3 UGT1A1 VEZF1 WT1 XRCC1 ZFHX3 ZNF384

Column: CAM4-10-6610-s001.docx-1-Supplementary_Table_2_Gene_list_of_295-gene_panel_1
Caption: panel. 14 , 15 The gene list for each panel is listed in Table **S2 and S3**  Supplementary Material  Click here for additional data file
Genes (180): ABCB1 ACACA ACVRL1 ADGRA2 AHNAK AKT1 AMOT APEX1 AR ARHGAP29 ARNT ASXL2 ATR B2M BCL10 BCL2 BCL3 BLM BRAF BRCA2 BTK C1S CAMTA1 CASP8 CBLB CCND2 CD274 CD79A CDH11 CDK8 CDKN1B CHD1 CHEK2 CHUK CLP1 CNTNAP1 COPS2 CRTC1 CSNK1G3 CTNNA1 CUL3 CYP1B1 DCC DHX9 DIS3 DNAJB1 DOT1L EBF1 EIF1AX ELF1 EP300 EPHA4 EPOR ERBB2 ERCC1 ESR1 ETV6 EXT1 FAM135B FANCD2 FANCE FAS FCGR1A FGF10 FGF14 FGF6 FGFR2 FLNC FLT4 FOXA1 FRMPD4 G3BP2 GFRAL GMPS GNA13 GSTM5 H1-2 H3C4 HCN1 HLA-A HNRNPDL HOXD11 HRAS HSPD1 IFITM3 IGLL5 IKZF1 IL21R INPP4A IRS1 JAK3 JUN KCNQ2 KEL KIT KRTAP5-5 LGALS8 LRP5 MAD1L1 MAP2K2 MAP2K4 MCL1 MED12 MEF2B MITF MPL MSH2 MSN MUTYH MYH9 NBN NCF2 NCSTN NFKBIA NOTCH1 NOTCH2 NR4A2 NSD2 NTM NTRK2 NUP93 OR2T4 PABPC1 PARP1 PARP2 PCDH18 PDE4DIP PGR PIK3C2G PIK3CA PKHD1 PLXNB2 PNRC1 POM121 PPP6C PRKCB PSMB1 PTPN11 PTPRS RAD50 RAD54L RBL1 RFC1 RINT1 ROCK1 RPA1 RSPO3 SBDS SDHD SERPINB4 SFPQ SH2B3 SI SLC22A3 SMAD3 SMC1B SOS1 SOX10 SPRR3 SRSF2 STK11 SUCLG1 SYNCRIP TBX15 TCF7L2 TET2 TJP1 TMPRSS2 TNFAIP3 TP53 TRAF7 TSC2 TUSC3 UGT1A1 VEZF1 VHL WT1 XRCC1 ZFHX3 ZNF384

Column: CAM4-10-6610-s001.docx-1-Supplementary_Table_2_Gene_list_of_295-gene_panel_2
Caption: panel. 14 , 15 The gene list for each panel is listed in Table **S2 and S3**  Supplementary Material  Click here for additional data file
Genes (180): ABCC1 ACIN1 ADAM29 AKAP9 AKT2 ANGPT1 APOBEC3B AR ARHGAP35 ASCL4 ATIC ATRX BAP1 BCL11A BCL2 BCL6 BMPR1A BRCA1 BRD2 BTLA C3orf70 CARD11 CASP8 CBR1 CCND3 CD33 CD79B CDH18 CDKN1A CDKN1B CHD1L CHFR CIC CLSPN CNTNAP5 CPS1 CSF1 CTCF CTNNA1 CUX1 CYP2A13 DDR1 DIAPH1 DNM2 DNMT3A DPYD ECT2L EIF2AK3 ELF3 EPAS1 EPHA5 EPPK1 ERBB3 ERCC2 ESR2 ETV6 EXT2 FANCE FANCF FASLG FCGR2A FGF10 FGF19 FGF7 FGFR3 FLT1 FLT4 FOXA2 FUBP1 GAB2 GIGYF1 GNA11 GNAQ GPS2 GSTP1 H1-3 H2BC5 H3C7 HDAC1 HLA-B HOXA11 HOXD13 HRAS HSPH1 IFNG IKBKE IL6 IL7R INPP4B IRS2 JARID2 JUN KDM2B KIF5B KLHL6 L3MBTL1 LIFR LRP6 MAF MAP2K2 MAP3K1 MCM3 MEF2B MEF2C MLLT3 MRE11 MRTFA MSH6 MSR1 MYC MYO3A NBN NCF4 NDUFA13 NKX2-1 NOTCH2 NOTCH3 NRAS NSD3 NTRK1 NTRK2 NUP98 OR4A15 PABPC3 PARP3 PASK PCK1 PDGFB PHF1 PIK3C2G PIK3CB PLAG1 PMS1 POM121L12 PPP2R1A PRDM1 PRKCI PSMB5 PTPN11 PTPN13 PTPRT RAD51 RAF1 RBM10 RGS3 RIT1 ROS1 RPA1 RUNX1 SCUBE2 SEC31A SETBP1 SGCZ SIN3A SLC34A2 SMAD2 SMAD4 SMO SOX10 SPSB4 SRSF7 SUCLG2 SUFU SYNE1 TBX22 TCL1A TFDP1 TLE1 TNFAIP3 TNFRSF14 TP53BP1 TRIM24 TSHR TXNIP UMPS VHL WWOX XRCC2 ZFP36L1 ZNF521

Column: CAM4-10-6610-s001.docx-1-Supplementary_Table_2_Gene_list_of_295-gene_panel_3
Caption: panel. 14 , 15 The gene list for each panel is listed in Table **S2 and S3**  Supplementary Material  Click here for additional data file
Genes (182): ABCC1 ACIN1 ADAM29 AKAP9 AKT2 ANGPT1 APOBEC3B ARAF ARHGAP35 ASCL4 ATIC ATRX BAP1 BCL11A BCL2L2 BCL6 BMPR1A BRCA1 BRD2 BTLA C3orf70 CARD11 CBFB CBR1 CCN6 CCND3 CD33 CD79B CDH18 CDKN1A CDKN2A CHD1L CHFR CIC CLSPN CNTNAP5 CPS1 CSF1 CTCF CTNNB1 CUX1 CYP2A13 DDR1 DIAPH1 DNM2 DOT1L DPYD ECT2L EIF2AK3 ELF3 EPAS1 EPHA5 EPPK1 ERBB3 ERCC2 ESR2 EWSR1 EXT2 FANCE FANCF FASLG FCGR2A FGF12 FGF19 FGF7 FGFR3 FLT1 FOXA2 FOXL2 FUBP1 GAB2 GIGYF1 GNA11 GNAQ GPS2 GSTP1 H1-3 H2BC5 H3C7 HDAC1 HLA-B HOXA11 HOXD13 HSPH1 IDH1 IFNG IKBKE IL6 IL7R INPP4B IRS2 JARID2 KAT6A KDM2B KIF5B KLHL6 L3MBTL1 LIFR LRP6 MAF MAP2K4 MAP3K1 MCM3 MEF2C MEN1 MLLT3 MRE11 MRTFA MSH6 MSR1 MYC MYO3A NCF4 NCOR1 NDUFA13 NKX2-1 NOTCH2 NOTCH3 NRAS NSD3 NTRK1 NTRK3 NUP98 OR4A15 PABPC3 PARP3 PASK PCK1 PDGFB PHF1 PIK3C3 PIK3CB PLAG1 PMS1 POM121L12 PPP2R1A PRDM1 PRKCI PSMB5 PTPN13 PTPRT RAD50 RAD51 RAF1 RBM10 RGS3 RIT1 ROS1 RPTOR RUNX1 SCUBE2 SEC31A SETBP1 SGCZ SIN3A SLC34A2 SMAD2 SMAD4 SMO SOX10 SOX2 SPSB4 SRSF7 SUCLG2 SYK SYNE1 TBX22 TCL1A TFDP1 TLE1 TNFAIP3 TNFRSF14 TP53BP1 TRIM24 TSHR TXNIP UMPS VHL WWOX XRCC2 ZFP36L1 ZNF521

Column: CAM4-10-6610-s001.docx-1-Supplementary_Table_2_Gene_list_of_295-gene_panel_4
Caption: panel. 14 , 15 The gene list for each panel is listed in Table **S2 and S3**  Supplementary Material  Click here for additional data file
Genes (182): ABCC11 ABRAXAS1 ACTB ADAMTS5 ADGRL2 AGO3 AKT1 AKT3 ANK3 AR ARAF ARID1A ASH1L ATM AURKA BARD1 BCL11B BCL2L2 BCL9 BMPR2 BRCA2 BRD3 BUB1 CASP1 CBFB CBR3 CCN6 CCNE1 CD5L CDC73 CDH23 CDKN1B CDKN2A CHD4 CHI3L1 CILK1 CLTC COL1A1 CRBN CREBBP CSF1R CTLA4 CUL4A CXCR4 CYP2C8 DDR2 DICER1 DNMT1 DOT1L DRGX EED ELMO1 EPC1 EPHA7 EPS15 ERBB4 ERCC3 ETS1 EWSR1 EZH2 FANCF FANCG FAT1 FCGR2B FGF12 FGF23 FGFR1 FGFR4 FLT3 FOXL2 FUS GABRA6 GKN2 GNA13 GNAS GPX1 GUSB H1-4 H2BC11 H3C8 HDAC4 HLA-C HOXA13 HRAS IDH1 IFNGR1 IKZF1 IL6ST INHBA INPPL1 ITGB3 JUN KAT6A KDM5A KIT KMT2A LAMA2 LRRC7 LSMEM1 MAGI2 MAP3K1 MAP3K13 MDC1 MEN1 MLH1 MMP11 MS4A1 MST1R MTOR MYCL MYOD1 NCK1 NCOR1 NF1 NKX3-1 NOTCH3 NOTCH4 NRG1 NTRK2 NTRK3 OBSCN OR4C6 PAG1 PARP4 PAX3 PCSK6 PDGFRA PHF6 PIK3C3 PIK3CG PLCB1 PMS2 POT1 PRDM1 PRDM16 PRKDC PTCH1 PTPN2 PTPRU RAD50 RAD51B RANBP2 RARA RECQL RHEB RNASEL RPGR RPTOR RUNX1T1 SDC4 SEMA3A SETD2 SGK1 SLC16A1 SLCO1B3 SMAD4 SMARCA4 SNCAIP SOX17 SPEN SPTA1 STAG1 SUFU SYK TAF1 TBX3 TEC TFDP2 TLL2 TNFRSF14 TOP1 TP63 TRIM58 TSHZ2 TYMS UPF3B VIM WIPF1 WWP1 XRCC3 ZFP36L2 ZNF638

Column: CAM4-10-6610-s001.docx-1-Supplementary_Table_2_Gene_list_of_295-gene_panel_5
Caption: panel. 14 , 15 The gene list for each panel is listed in Table **S2 and S3**  Supplementary Material  Click here for additional data file
Genes (178): ABCC11 ABRAXAS1 ACTB ADAMTS5 ADGRL2 AGO3 AKT1 AKT3 ANK3 AR ARFRP1 ARID1A ASH1L ATM AURKA BARD1 BCL11B BCL6 BCL9 BMPR2 BRCA2 BRD3 BUB1 CASP1 CBL CBR3 CCNE1 CD5L CDC73 CDH23 CDKN1B CDKN2B CHD4 CHI3L1 CILK1 CLTC COL1A1 CREBBP CSF1R CTLA4 CUL4A CXCR4 CYP2C8 DDR2 DICER1 DNMT1 DRGX EED EGFR ELMO1 EPC1 EPHA7 EPS15 ERBB4 ERCC3 ETS1 EZH2 FANCF FANCG FAT1 FCGR2B FGF14 FGF23 FGFR1 FGFR4 FLT3 FOXL2 FUS GABRA6 GATA1 GKN2 GNA13 GNAS GPX1 GUSB H1-4 H2BC11 H3C8 HDAC4 HLA-C HOXA13 HRAS IDH2 IFNGR1 IKZF1 IL6ST INHBA INPPL1 ITGB3 JUN KDM5A KIT KMT2D LAMA2 LRRC7 LSMEM1 MAGI2 MAP3K1 MAP3K13 MDC1 MEN1 MET MLH1 MMP11 MS4A1 MST1R MTOR MYCL MYOD1 NCK1 NF1 NKX3-1 NOTCH3 NOTCH4 NRG1 NTRK2 NUP93 OBSCN OR4C6 PAG1 PARP4 PAX3 PCSK6 PDGFRA PHF6 PIK3CA PIK3CG PLCB1 PMS2 POT1 PRDM1 PRDM16 PRKDC PTCH1 PTPN2 PTPRU RAD51 RAD51B RANBP2 RARA RECQL RHEB RNASEL ROS1 RPGR RUNX1T1 SDC4 SEMA3A SETD2 SGK1 SLC16A1 SLCO1B3 SMARCA4 SNCAIP SOX17 SPEN SPTA1 STAG1 SUFU TAF1 TBX3 TEC TFDP2 TLL2 TNFRSF14 TOP1 TP63 TRIM58 TSHZ2 TYMS UPF3B VIM WIPF1 WT1 WWP1 XRCC3 ZFP36L2 ZNF638

Column: CAM4-10-6610-s001.docx-1-Supplementary_Table_2_Gene_list_of_295-gene_panel_6
Caption: panel. 14 , 15 The gene list for each panel is listed in Table **S2 and S3**  Supplementary Material  Click here for additional data file
Genes (180): ABCC2 ACTG1 ADCY1 ADGRA2 AKT2 ALK ANKRD11 ARAF ARFRP1 ARID1B ASMTL ATP11B AURKB BAZ2B BCL2 BCL6 BCOR BNC2 BRD4 BRIP1 C8orf34 CASP8 CBL CCT3 CD74 CDH1 CDK12 CDKN2A CDKN2C CHD6 CHN1 CNOT3 COL2A1 CREBBP CSF3R CTNNA1 CUL4B CYBA CYP2D6 DDX3X DIS3L2 DNMT3A DTX1 EEF1A1 EGFR EIF3A ELN ELOC EMSY EPCAM EPHB1 ERBB2 ERCC4 ERG ETV1 EZH2 EZR FANCG FANCI FAT2 FCGR3A FGF14 FGF3 FGFR2 FH FLT4 FOXO1 FXR1 GALNT12 GATA1 GLB1L3 GNAQ GRB7 H2AC6 H2BC12 H3-3A H3C10 HDAC9 HLF HOXA3 HSD3B1 ICOSLG IDH2 IGF1 IKZF2 IL7R INSR IRF4 ITK KALRN KDM5C KLF4 KMT2D LATS1 LPP LRRK2 LRTM3 MAML2 MAP3K13 MAPK1 MDM2 MET MLH3 MMP2 MSH2 MTHFR MUTYH MYCN NAP1L1 NCOA3 NF1 NF2 NLRC3 NOTCH4 NPM1 NRP2 NTRK3 NUP93 OGDH OR5L2 PAK1 PAX5 PCSK7 PDGFRB PIK3C2A PIK3CA PIK3R1 PLCG1 PNRC1 POU2AF1 PREX2 PRKAR1A PRRX1 PTCH2 PTPRB RAB35 RAD51 RAD51C RARA RB1 RECQL4 RHOA RNF43 RPS6KB1 RUNX1 RUNX2 SDHA SEMA3E SETDB1 SH2B3 SLC1A2 SLIT1 SMARCA4 SMARCB1 SNTG1 SOX2 SPOP SRC STAG2 SULT1A1 TAF15 TBX3 TENM3 TENT5C TFE3 TLR4 TNFSF11 TP53 TP73 TRIO TSHZ3 TYR USH2A VTCN1 WNK1 WT1 WWP2 YAP1 ZFPM2 ZNF750

Column: CAM4-10-6610-s001.docx-1-Supplementary_Table_2_Gene_list_of_295-gene_panel_7
Caption: panel. 14 , 15 The gene list for each panel is listed in Table **S2 and S3**  Supplementary Material  Click here for additional data file
Genes (175): ABCC2 ACTG1 ADCY1 ADGRA2 AKT2 ALK ANKRD11 ARAF ARID1A ARID1B ASMTL ATP11B AURKB BAZ2B BCL2 BCOR BNC2 BRD4 BRIP1 C8orf34 CASP8 CCND1 CCT3 CD74 CDK12 CDKN2A CDKN2C CHD6 CHN1 CNOT3 COL2A1 CRKL CSF3R CTNNA1 CUL4B CYBA CYP2D6 DDX3X DIS3L2 DNMT3A DTX1 EEF1A1 EIF3A ELN ELOC EMSY EP300 EPCAM EPHB1 ERBB2 ERCC4 ERG ETV1 EZR FANCG FANCI FAT2 FCGR3A FGF19 FGF3 FGFR2 FH FLT4 FOXO1 FXR1 GALNT12 GATA2 GLB1L3 GNAQ GRB7 H2AC6 H2BC12 H3-3A H3C10 HDAC9 HLF HOXA3 HSD3B1 ICOSLG IGF1 IKZF2 IL7R INSR IRS2 ITK KALRN KDM5C KLF4 KRAS LATS1 LPP LRRK2 LRTM3 MAML2 MAP3K13 MAPK1 MDM2 MET MITF MLH3 MMP2 MSH2 MTHFR MUTYH MYCN NAP1L1 NCOA3 NF2 NLRC3 NOTCH4 NPM1 NRP2 NTRK3 OGDH OR5L2 PAK1 PAK3 PAX5 PCSK7 PDGFRB PIK3C2A PIK3CG PIK3R1 PLCG1 PNRC1 POU2AF1 PREX2 PRKAR1A PRRX1 PTCH2 PTPRB RAB35 RAD51B RAD51C RARA RECQL4 REL RHOA RNF43 RPS6KB1 RUNX1 RUNX2 SDHA SEMA3E SETDB1 SH2B3 SLC1A2 SLIT1 SMARCB1 SNTG1 SOX2 SPOP SRC STAG2 SULT1A1 TAF15 TENM3 TENT5C TET2 TFE3 TLR4 TNFSF11 TP53 TP73 TRIO TSHZ3 TYR USH2A VTCN1 WNK1 WWP2 XPO1 YAP1 ZFPM2 ZNF750

Column: CAM4-10-6610-s001.docx-1-Supplementary_Table_2_Gene_list_of_295-gene_panel_8
Caption: panel. 14 , 15 The gene list for each panel is listed in Table **S2 and S3**  Supplementary Material  Click here for additional data file
Genes (177): ABCG2 ACTG2 AFF1 AKT3 ALOX12B ANKRD30A ARAP3 ARID1A ARID2 ASPM ATP12A AXIN1 AXL BBC3 BCL2A1 BCOR BCORL1 BPTF BRINP3 BRIP1 BTG1 CACNA1E CASQ2 CCNA1 CCND2 CCT5 CDA CDK12 CDK13 CDKN2B CEBPA CHD8 CIC CNOT4 COL5A1 CRKL CSMD1 CTNNA2 CYLD CYP17A1 CYP3A4 DDX5 DLC1 DNMT3B DUSP22 EGFL7 EIF4A2 EME2 EP300 EPHA1 EPHB2 ERBIN ERCC5 ESR1 ETV5 F8 FANCL FAT3 FCRL4 FGF19 FGF4 FGFR3 FLCN FMN2 FOXO3 FYN GATA1 GATA2 GLI1 GNAS GRIN2A H2AC11 H2BC17 H3-3B H3C11 HECW1 HMCN1 HOXA9 HSP90AA1 ID3 IGF1R IKZF3 IMPG1 IRF2 IRS2 ITSN1 KAT6A KDM6A KLHL6 KMT2A KNSTRN KRAS LATS2 LRP1B LYN MAML3 MAPK3 MCL1 MDM4 MGA MITF MN1 MSH3 MTOR MYC MYD88 NAV3 NCOA4 NF2 NFATC4 NOD1 NPM1 NQO1 NRXN1 NUMA1 OMD OR6F1 PAK3 PAX7 PBRM1 PDCD1 PDILT PIK3C2B PIK3CG PIK3R2 PLCG2 POLD1 PPM1D PRF1 PRKDC PRX PTEN PTPRD RAC1 RAD51C RAD51D RASA1 REL RHOH ROBO1 RPS6KB2 RUNX1T1 RXRA SDHAF2 SEMA6A SF1 SH2D1A SLC22A16 SLIT2 SMARCB1 SMARCD1 SNX29 SOX9 SRC SRD5A2 STAT1 SUZ12 TAF1L TCF12 TENT5C TET2 TGFBR1 TLX3 TNN TPM3 TRPC5 TRRAP TTF1 U2AF1 USP6 WASF3 WNT5A XIAP XPO1 YY1AP1 ZIC3 ZNF804B

Column: CAM4-10-6610-s001.docx-1-Supplementary_Table_2_Gene_list_of_295-gene_panel_9
Caption: panel. 14 , 15 The gene list for each panel is listed in Table **S2 and S3**  Supplementary Material  Click here for additional data file
Genes (178): ABCG2 ACTG2 AFF1 AKT3 ALOX12B ANKRD30A ARAP3 ARID2 ASPM ATP12A AXIN1 AXL BBC3 BCL2A1 BCORL1 BPTF BRINP3 BRIP1 BTK CACNA1E CASQ2 CCNA1 CCND2 CCT5 CDA CDK13 CDK4 CDKN2B CEBPA CHD8 CIC CNOT4 COL5A1 CRKL CRLF2 CSMD1 CTNNA2 CYLD CYP17A1 CYP3A4 DDX5 DLC1 DNMT3B DUSP22 EGFL7 EIF4A2 EME2 EPHA1 EPHA3 EPHB2 ERBIN ERCC5 ESR1 ETV5 F8 FANCA FANCL FAT3 FCRL4 FGF23 FGF4 FGFR3 FLCN FMN2 FOXO3 FYN GATA1 GATA3 GLI1 GNAS GRIN2A GSK3B H2AC11 H2BC17 H3-3B H3C11 HECW1 HMCN1 HOXA9 HSP90AA1 ID3 IGF1R IKZF3 IMPG1 IRF2 ITSN1 JAK1 KAT6A KDM6A KLHL6 KMT2A KNSTRN LATS2 LMO1 LRP1B LYN MAML3 MAPK3 MCL1 MDM4 MGA MLH1 MN1 MSH3 MTOR MYC MYD88 NAV3 NCOA4 NFATC4 NFE2L2 NOD1 NPM1 NQO1 NRXN1 NUMA1 OMD OR6F1 PAK3 PAK5 PAX7 PBRM1 PDCD1 PDILT PIK3C2B PIK3R1 PIK3R2 PLCG2 POLD1 PPM1D PRF1 PRSS8 PRX PTEN PTPRD RAC1 RAD51C RAD51D RASA1 REL RET RHOH ROBO1 RPS6KB2 RUNX1T1 RXRA SDHAF2 SEMA6A SF1 SH2D1A SLC22A16 SLIT2 SMARCD1 SNX29 SOX9 SRC SRD5A2 STAT1 SUZ12 TAF1L TCF12 TGFBR1 TGFBR2 TLX3 TNN TPM3 TRPC5 TRRAP TTF1 U2AF1 USP6 WASF3 WNT5A XIAP XRCC3 YY1AP1 ZIC3 ZNF804B

Column: CAM4-10-6610-s001.docx-1-Supplementary_Table_2_Gene_list_of_295-gene_panel_10
Caption: panel. 14 , 15 The gene list for each panel is listed in Table **S2 and S3**  Supplementary Material  Click here for additional data file
Genes (172): ABL1 ACVR1B AFF2 ALB AMER1 ANKRD30B ARFGEF1 ARID2 ARID4B ASTN1 ATP1A1 AXIN2 BACH1 BBS9 BCL2L1 BCR BRAF BRSK1 BTK CADM2 CBFB CCNB3 CCND3 CCT6B CDC73 CDK4 CDKN2C CHD9 CHEK1 CIITA CNTN1 COL26A1 COL5A2 CRLF2 CSMD3 CTNNB1 CYP19A1 CYP3A5 DAXX DEK DMD DOCK2 DYSF EGFR EIF4G3 EPHA2 EPHA3 EPHB4 ERBB3 ERG ETV1 ETV6 FANCA FANCM FAT4 FGF10 FGF23 FGF6 FGFR4 FLG FN1 FOXP1 FZD1 GATA2 GID4 GLI2 GNG2 GRM3 GSK3B H2AC16 H3-5 H3C2 H4C9 HEY1 HNF1A HOXB13 HSP90AB1 IDH1 IGF2 IL10 ING1 IRF4 JAK1 KAT6B KDR KLK1 LCP1 LMO1 LRP2 LZTS1 MAP2K1 MAX MDM2 MECOM MIB1 MLH1 MNDA MSH4 MTRR MYCL MYH11 NBN NCOR1 NFE2L2 NOS3 NR1I2 NRAS NSD1 NUP107 NUTM1 OPCML P2RY8 PAK5 PALB2 PBRM1 PDCD11 PDGFRA PDK1 PIK3C2G PIK3R2 PIM1 PLK1 POLE PPP1R17 PRKAA1 PRSS8 PSG2 PTGS1 PTPRK RAC2 RAD51D RAD52 RASGRP1 RELN RET RHOT1 ROBO2 RPTOR RYR1 SDHB SERPINA7 SETD2 SF3A1 SH3PXD2A SLC67A1 SLX4 SMARCD1 SMARCE1 SOCS1 SPEN SRGAP1 STAG2 STAT3 SVEP1 TAL1 TCF3 TERT TGFBR2 TMEM127 TOP1 TPR TRRAP TSC1 TUBA3C UBE2D2 USP8 WDR90 WRN XPC XRCC3 ZBTB16 ZMAT3

Column: CAM4-10-6610-s001.docx-1-
Caption: panel. 14 , 15 The gene list for each panel is listed in Table **S2 and S3**  Supplementary Material  Click here for additional data file
Genes (176): ABL1 ACVR1B AFF2 ALB AMER1 ANKRD30B ARFGEF1 ARID4B ASTN1 ASXL1 ATP1A1 AXIN2 BAP1 BBS9 BCL2L1 BCR BRAF BRSK1 CADM2 CBFB CCNB3 CCND3 CCT6B CDC73 CDK4 CDK6 CDKN2C CHD9 CHEK1 CIITA CNTN1 COL26A1 COL5A2 CRLF2 CSF1R CSMD3 CTNNB1 CYP19A1 CYP3A5 DAXX DEK DMD DOCK2 DYSF EGFR EIF4G3 EPHA2 EPHA5 EPHB4 ERBB3 ERG ETV1 ETV6 FANCA FANCC FANCM FAT4 FGF10 FGF3 FGF6 FLG FLT1 FN1 FOXP1 FZD1 GATA2 GID4 GLI2 GNG2 GRM3 H2AC16 H3-5 H3C2 H4C9 HEY1 HGF HNF1A HOXB13 HSP90AB1 IDH1 IGF2 IL10 ING1 IRF4 JAK1 JAK2 KAT6B KDR KLK1 LCP1 LRP1B LRP2 LZTS1 MAP2K1 MAX MDM2 MECOM MIB1 MNDA MPL MSH4 MTRR MYCL MYH11 NBN NCOR1 NFE2L2 NFKBIA NOS3 NR1I2 NRAS NSD1 NUP107 NUTM1 OPCML P2RY8 PALB2 PBRM1 PDCD11 PDGFRB PDK1 PIK3C2G PIK3R2 PIM1 PLK1 POLE PPP1R17 PRKAA1 PSG2 PTCH1 PTGS1 PTPRK RAC2 RAD51D RAD52 RASGRP1 RELN RHOT1 RICTOR ROBO2 RPTOR RYR1 SDHB SERPINA7 SETD2 SF3A1 SH3PXD2A SLC67A1 SLX4 SMARCE1 SMO SOCS1 SPEN SRGAP1 STAG2 STAT3 SVEP1 TAL1 TCF3 TERT TGFBR2 TIPARP TMEM127 TOP1 TPR TRRAP TSC1 TUBA3C UBE2D2 USP8 WDR90 WRN XPC ZBTB16 ZMAT3 ZNF217

Column: CAM4-10-6610-s001.docx-1-1
Caption: panel. 14 , 15 The gene list for each panel is listed in Table **S2 and S3**  Supplementary Material  Click here for additional data file
Genes (175): ABCA13 ABL2 ACVR2A AFF3 ALK APC ARFGEF2 ARID5B ASXL1 ATM ATP2B3 AXL BAP1 BCAS1 BCL2L11 BIRC3 BLM BRCA1 BRWD1 C1QA CALR CBL CCND1 CCNE1 CD22 CDH1 CDK6 CEBPA CHEK1 CHEK2 CLDN18 CNTN5 COL5A3 CRNKL1 CSF1R CSNK1A1 CTNND1 CYP1A1 DAXX DDR2 DHX35 DNAH6 DOCK7 E2F3 EGR3 ELAC2 EML4 EPHA3 EPHA5 EPHB6 ERBB4 ERRFI1 ETV4 EWSR1 FAM131B FANCC FAP FAT3 FBXW7 FGF12 FGF4 FGFR1 FLI1 FLT1 FNDC4 FOXQ1 G3BP1 GATA3 GLI3 GNA11 GPC3 GSK3B H2AC17 H3-4 H3C3 HCLS1 HGF HNF1B HOXC13 HSPA8 IDH2 IGF2R IKBKE IL1RAPL1 INHBA IRF6 JAK2 KCNJ5 KEAP1 KMT2C KRAS LEF1 LRP1B LRP4 MACF1 MAP2K2 MCC MDM4 MED12 MIOS MNX1 MPL MSH6 MUC5B MYCN MYH14 NCAM2 NCOR2 NFE2L3 NFKBIA NOTCH1 NR2F2 NSD1 NTHL1 NUP210 OR11G2 P4HB PARP1 PC PDCD1LG2 PDGFRB PER1 PIK3C3 PKD1L2 PLXNA1 PMS2 POLQ PPP2R1A PRKAR1A PRKN PSIP1 PTCH1 PTGS2 PTPRO RAD21 RAD52 RAD54B RB1 RET RICTOR ROBO3 RSPO2 RYR2 SDHC SERPINB3 SF3B1 SHH SLC22A2 SMAD2 SMC1A SMO SOD2 SPOP SRGAP3 STAT4 STK11 SYK TBL1XR1 TCF4 TET1 THBS2 TIPARP TMEM132D TOP2A TRAF2 TSC1 TSC2 TUBB3 UBR5 VEGFA WDTC1 WSCD2 XPO1 ZC3H11A ZNF217

Column: CAM4-10-6610-s001.docx-1-ABL1
Caption: panel. 14 , 15 The gene list for each panel is listed in Table **S2 and S3**  Supplementary Material  Click here for additional data file
Genes (182): ABCA13 ABL2 ACVR2A AFF3 ALK APC APCDD1 ARFGEF2 ARID5B ASXL1 ATM ATP2B3 AXL BARD1 BCAS1 BCL2L11 BIRC3 BLM BRCA1 BRWD1 C1QA CALR CARD11 CBL CCND1 CCNE1 CD22 CDH1 CDK6 CDK8 CEBPA CHEK1 CHEK2 CLDN18 CNTN5 COL5A3 CRNKL1 CSNK1A1 CTCF CTNND1 CYP1A1 DAXX DDR2 DHX35 DNAH6 DOCK7 E2F3 EGR3 ELAC2 EML4 EPHA3 EPHB1 EPHB6 ERBB4 ERRFI1 ETV4 EWSR1 FAM131B FANCC FANCD2 FAP FBXW7 FGF12 FGF4 FGFR1 FLI1 FLT3 FNDC4 FOXQ1 G3BP1 GATA3 GLI3 GNA11 GPC3 GSK3B H2AC17 H3-4 H3C3 HCLS1 HGF HLA-A HNF1B HOXC13 HSPA8 IDH2 IGF2R IKBKE IL1RAPL1 INHBA IRF6 JAK2 JAK3 KCNJ5 KEAP1 KMT2C KRAS LEF1 LRP4 MACF1 MAP2K1 MAP2K2 MCC MDM4 MED12 MIOS MNX1 MRE11 MSH6 MUC5B MYCN MYH14 NCAM2 NCOR2 NFE2L3 NKX2-1 NOTCH1 NR2F2 NTHL1 NTRK1 NUP210 OR11G2 P4HB PARP1 PC PDCD1LG2 PDK1 PER1 PIK3C3 PKD1L2 PLXNA1 PMS2 POLQ PPP2R1A PRKAR1A PRKN PSIP1 PTEN PTGS2 PTPRO RAD21 RAD52 RAD54B RB1 RET RICTOR RNF43 ROBO3 RSPO2 RYR2 SDHC SERPINB3 SF3B1 SHH SLC22A2 SMAD2 SMC1A SOCS1 SOD2 SPOP SRGAP3 STAT4 STK11 SYK TBL1XR1 TCF4 TET1 THBS2 TMEM132D TMPRSS2 TOP2A TRAF2 TSC1 TSC2 TUBB3 UBR5 VEGFA WDTC1 WSCD2 XPO1 ZC3H11A ZNF217 ZNF703
